Paper: PMC12699031
Source: Rummagene, which extracts columns of genes from supplementary tables. Genes are given as human symbols even where the study used another organism, and not in the table's order.

Column: 41598_2025_27541_MOESM2_ESM.docx-0-mRNA
Genes (11): ATG16L1 ATG5 ATG7 BCL2 EGFR ESR1 GRB2 HIF1A HSP90AA1 KDR STAT3
